Paper: PMC10007903
Source: Rummagene, which extracts columns of genes from supplementary tables. Genes are given as human symbols even where the study used another organism, and not in the table's order.

Column: iovs-64-3-15.nxml--Unnamed_0
Caption: gene expression levels to 3.57-fold and 7.58-fold, respectively, the levels produced by TFG-β2 alone (**Table 5**)  Statistically Significant (P < 0.05) Changes in Gene Expression in TGF-β2–Treated TM Cell Strains Exposed to Bimatoprost and BFA (n = 6)GeneCOL1A1CTGFITGAVITGB1ANOS1LAMA3LAMB1MMP11SGCESPARCTHBS1THBS2
Genes (12): THBS1 CCN2 THBS2 LAMB1 SGCE ITGB1 ITGAV LAMA3 SPARC ANOS1 MMP11 COL1A1
